Paper: PMC10582860
Gene lists read by software from the paper's tables and supplementary files (Rummagene). Names were converted to human gene symbols, whatever the organism studied; row order is not kept.

Column: wjps-2023-000599.nxml--Gene_n
Caption: (84%) received genetic testing. Variations in 17 genes were identified in 42 (31%) boys (**table 2**)  Genetic variants identified in the cohortARNR5A1SRD5A2HSD17B3HSD3B2CHD7DHCR7DMDFGF8HSD17BMAMLD1PROK2RLIMB1RPGRWDR11
Genes (5): HSD3B2 SRD5A2 NR5A1 HSD17B3 AR
